Source: Rummagene, which extracts columns of genes from supplementary tables. Genes are given as human symbols even where the study used another organism, and not in the table's order.

Genes (6): KRT1, KRT15, KRT16, KRT19, KRT25, KRT27
Column: fcimb-15-1668727.nxml-Table_1-ST_type

Paper: PMC12518310
